Gene lists read by software from the paper's tables and supplementary files (Rummagene). Names were converted to human gene symbols, whatever the organism studied; row order is not kept.

Genes (5): CNR1, CNR2, FAAH, MGLL, NAPEPLD
Column: ijms-25-01893.nxml-Table_4-Gene

Paper: PMC10855606
